Gene lists read by software from the paper's tables and supplementary files (Rummagene). Names were converted to human gene symbols, whatever the organism studied; row order is not kept.

Genes (84): IRF2BP2, RTP1, CFTR, XXYLT1, ATL1, PRDM1, TRANK1, GML, MDM2, BBS9, MYO1E, RUNX3, LYST, KITLG, GCC2, SCIN, SRC, APBB2, NECTIN1, OSBPL3, SBF2, JADE3, SLC5A5, SHROOM3, KCNC2, ARMH3, DHX37, LGR6, TSGA10, FHL2, PKN2, PRKAG2, CR1L, ACTBL2, PGPEP1, PRAG1, SPAG9, REV3L, BBC3, TMEM260, AKAP9, ABCB9, SUGCT, RBPJ, TNFRSF10B, LMNA, CDKN1A, DCP1B, PLXDC1, FCHO2, EPHB2, SLC12A2, MYO3B, CLRN3, PHF14, RFLNA, PLK2, GPHN, EFCAB5, MSI2, PCNX2, DDB2, ITGAM, ANKRD11, BCL2L1, AMOTL2, GAS6, ACBD6, GDNF, AKAP6, ATG4A, PTPN14, SACS, ATF3, OR52K2, CD70, MAP4K4, ZMAT3, PDGFC, AEBP2, RPTOR, FRMD4A, SYNE1, PTPRM
Column: pone.0113492.s005.xlsx-Table_S3-Unnamed_7
Caption: of the high-confidence p53 ChIP-seq peaks identified in HCT116 were also mapped in IMR90 (**Table S3**)  List of 189 high-confidence HCT116 p53 ChIP-seq peaks overlapping high-confidence IMR90 p53 ChIP-seq peaks. (XLSX)  Click here for additional data file

Genes (251): SLC6A16, MYBL1, GML, CACNA1C, NF1, AKAP9, FXR1, ANK1, SPAG9, CLASP2, CD70, RAD51B, FRMD4A, IFNAR1, CAPN2, PIAS2, DHX37, BBC3, CPN1, TMEM260, MAP4K4, BBS9, RUNX1, ACBD6, ABCB9, TASOR2, GALNT11, ATF7, WSB1, CCSER2, LGR6, RB1, ZCCHC2, EYS, FERMT1, BHLHE40, CR1L, FNDC1, CD36, ATP8A2, NSMCE2, NPHP4, PHF14, SLC40A1, CACNA1E, PRMT3, RFLNA, FGD3, LPP, KITLG, AMOTL2, AEBP2, ITGAM, ZNF81, SRSF8, SDHAF3, TDRD3, ZNF251, CDKN1A, PLXDC1, TAF3, GNG12, PLA2R1, DLG2, VTI1A, TMEM135, PRAG1, GARNL3, TTC8, PGPEP1, ATL1, LMNA, MGAT5, AZIN1, RPTOR, LIN7A, SCHIP1, SLC12A2, IRF2BP2, DTNB, CEP112, PLK2, DPYD, TRANK1, NARF, RUNX3, SUSD1, DERA, RAPGEF2, KMT5B, UCHL5, NOVA1, FER1L6, SETX, GALNTL6, ACTBL2, ANKRD11, GPHN, MREG, SLC22A25, UCK2, FAF1, FRG1, MSI2, SUGCT, PIP4K2A, CR1, WDR59, SCIN, TGFBI, PTPRM, SPINK13, USP49, ZC3H3, SRD5A1, FAT3, SHROOM3, ZMAT3, PRKAG2, SSH1, PRORP, PRDM1, PRKCE, SDK2, SEMA6A, ZFAND3, VPS13B, FARS2, AFDN, TMOD3, KCNAB2, CDC7, DCP1B, SLC16A10, PTPN14, FHL2, OSBPL3, USO1, MSGN1, VAT1L, FBXW7, TENM2, SORCS3, RICTOR, CCDC170, CFTR, KAT2B, XXYLT1, DCP2, CLRN3, EPHB2, PDE4D, PPM1E, MYO3B, MDM2, PCNX2, PDE11A, BCL2L1, TP53BP1, NXNL2, CEP85L, KCNC2, ZNF133, ARMH3, RTP1, VIM, CCDC18, C6orf58, PASD1, LCORL, DPY19L3, OR52K2, PTK7, SEPTIN9, GCC2, CREB1, LYST, EFCAB5, KLHL29, C6, NR1D2, GLIS3, TC2N, ATG4A, ITGB1, GRK5, REV3L, C2CD3, AGPAT5, TNFRSF10B, CDH7, GPC6, LRRK2, ERCC6L2, SYNE1, FAR1, RFC3, ROR1, CHD2, MYO1E, SBF2, TANC2, ELFN2, SPECC1L, PKN2, EPB41L4B, DDB2, SHANK2, ATF3, CDKAL1, ABCA12, PLSCR5, CFAP57, HLA-B, TSGA10, CHST6, JAM2, INO80D, TEX10, RBPJ, SLC44A3, NR6A1, C9, TBC1D22A, SRC, AKAP6, SACS, REV1, TPO, CCDC60, POLK, NEO1, TES, KDM4E, RBM39, JADE3, GDNF, PREX2, SLC5A5, HYDIN, APBB2, FCHO2, GRIN3A, PDGFC, NECTIN1, SPAG17, GAS6, SGK1, HS6ST2, PROSER2, DDX10
Column: pone.0113492.s004.xlsx-Table_S2-Unnamed_7
Caption: both, to call a peak high-confident. The 550 high-confident ChIP-seq peaks are listed in **Table S2**  List of 550 high-confidence p53 ChIP-seq peaks identified in HCT116 cells after 6rhs treatment with 5 FU. (XLSX)  Click here for additional data file

Paper: PMC4240582
